Paper: PMC13769537
Gene lists read by software from the paper's tables and supplementary files (Rummagene). Names were converted to human gene symbols, whatever the organism studied; row order is not kept.

Column: v1.xml-Table_1-Sample_name_1
Genes (5): EPB41 PTGER1 PTGER3 SPTA1 SPTB
